Paper: PMC9968758 (part 1 of 2)
Source: Rummagene, which extracts columns of genes from supplementary tables. Genes are given as human symbols even where the study used another organism, and not in the table's order.

Column: Table_3.XLSX-Venn_and_genes-Unnamed_1; Table_2.XLSX-DCM_DEGs_padj_0_05_FC_2-Unnamed_3
Caption: 2. List of molecules for each Venn of Figure 2 can be found in **Supplementary Table 3**  The intersection of DEMs deriving from microarray, RNASeq, and mass spectrometry dataset analysis in DCM and ICM and the list of molecules for each Venn diagram  Click here for additional data file
Genes (92): ADAMTSL5, AEBP1, APOA1, ARID5A, BSCL2, C16orf89, C1orf122, C6orf136, CA3, CCN2, CDC42EP5, CENPA, COL14A1, COL16A1, COMP, COPS7B, CPED1, DDR1, DHX36, DNM1, DTX2, EGR1, FAM219B, FBLN2, FMOD, FOS, FOSB, FRRS1, FRZB, FSIP1, GADD45G, GNG5B, GNG8, GNL1, GSG1L, HBA1, HBA2, HBB, HBG2, HSPA2, IER3, IQCJ-SCHIP1, JAK2, LRP5, LSP1, LTBP2, LTBP3, LTBP4, MAP3K7CL, MCAM, MED16, MFAP4, MMP2, MMP28, MRC2, NCBP3, NKG7, NPPA, NPPB, P3H2, PENK, PI16, PLVAP, POLR2A, PPDPF, PPT2, PRELP, RAB31, RAMP2, RNPC3, RPS9, RPSA2, SCUBE2, SELL, SFRP4, SLC6A6, SNCA, SOD3, SORBS3, SPMIP6, SSC5D, STAT4, TAMALIN, THBS4, TMEM135, TMEM160, TNMD, TNNI1, TNXB, UCHL1, UTP4, ZSCAN18

Column: Table_3.XLSX-Venn_and_genes-Unnamed_2; Table_2.XLSX-DCM_DEGs_padj_0_05_FC_2-Unnamed_4
Genes (51): AEBP1, AHSG, AMBP, ANKRD1, APOA4, APOC1, CA1, CA3, CDIPT, CKAP4, CLEC3B, DDAH1, DES, EHD3, F12, HBA2, HBB, HBD, HRG, HSPA2, INPP4B, ITIH2, MXRA7, NDUFAF7, NES, PLG, PPP1R12C, PRPS1, PTGFRN, RBP4, RPL15, RTN3, SERPINA4, SERPIND1, SGCE, SLC4A1, SOD3, SPEG, SSPN, SVIL, SYNM, SYNPO2L, TF, TGFBI, THBS4, TMEM120A, TOMM40L, TTN, UCHL1, VCAN, VIM

Column: Table_3.XLSX-Venn_and_genes-DCM_DOWNREGULATED
Genes (1075): AARS1, AASS, ABCE1, ABCF2, ABHD2, ABHD5, ABL1, ABTB2, ACLY, ACOT7, ACOT9, ACP1, ACSL4, ACSS3, ACTR3, ACVR1B, ADAMTS1, ADAMTS4, ADAMTS9, ADGRF5, ADGRG1, ADH1B, ADO, ADRM1, ADSL, AGFG1, AGO2, AGPAT5, AHCY, AHNAK, AHSA1, AK2, AK6, AKAP8, AKIRIN1, AKR1C1, AKTIP, ALAD, ALG13, ALOX5, ALOX5AP, ALPL, AMD1, AMIGO3, ANGPT2, ANKHD1-EIF4EBP3, ANKLE2, ANKRD2, ANPEP, AOX1, AP1S2, AP2S1, AP3D1, APEX1, APOBEC2, APRT, AQP3, AQP4, AQR, ARC, AREG, ARFGEF1, ARFGEF2, ARG2, ARL2BP, ARL4A, ARMC8, ARPC4, ARPC4-TTLL3, ARPC5L, ARPP19, ASNS, ASPSCR1, ATAD2, ATF3, ATF4, ATG101, ATG5, ATP11A, ATP13A3, ATP1A1, ATP1B1, ATP1B3, ATP2A2, ATP6V0B, ATP6V1B2, AUP1, B4GALT5, BAG2, BAG3, BAZ1A, BCCIP, BCL2L1, BCL2L13, BCL6, BCLAF1, BCR, BID, BLM, BLTP2, BLVRA, BMAL1, BMPR2, BRD4, BTG2, BTG3, BUB3, BYSL, BZW1, C11orf98, C18orf32, C1QB, C1QTNF1, C1orf105, C1orf162, C3, C3orf52, C5AR1, C6orf62, CA2, CACNB1, CACYBP, CADPS2, CALCRL, CALD1, CALM1, CALU, CAP1, CAPG, CARS1, CASP3, CAST, CAV1, CBFB, CBLB, CBS, CCDC6, CCDC69, CCDC86, CCL2, CCN1, CCNG1, CCNL1, CCR1, CCT2, CCT4, CCT5, CCT6A, CCZ1B, CD14, CD163, CD164, CD44, CD53, CD55, CD59, CDC37L1, CDC42EP4, CDC50A, CDK2, CDK2AP2, CDKN1A, CDV3, CDYL, CEBPB, CEBPD, CEBPG, CELF1, CERS6, CES2, CFLAR, CGGBP1, CHAC1, CHD1, CHDH, CHI3L1, CHIC2, CHL1, CHMP1B, CHN2, CHORDC1, CHRDL2, CHST1, CHST2, CHST3, CIAO2B, CITED2, CKS2, CLDND1, CLIC1, CLIC4, CLIP1, CLMN, CLTA, CLTB, CNIH4, CNN1, CNOT8, CNPY2, COA4, COBL, COMT, COPA, CORO1C, CPD, CPM, CREM, CRISPLD2, CRK, CRY1, CRYAB, CSDC2, CSGALNACT2, CSNK2A1, CTBP2, CTIF, CTSC, CUL1, CUX1, CXCL8, CYLD, CYP4B1, DAZAP1, DCBLD2, DCTN5, DDX18, DDX19A, DDX21, DDX39A, DDX3X, DDX49, DEDD, DERL1, DERL2, DEXI, DGKD, DGUOK, DHCR24, DHX15, DHX9, DIAPH1, DIMT1, DLG1, DMPK, DNAJA1, DNAJB1, DNAJB4, DNAJB5, DNAJB9, DNAJC16, DNAJC2, DNAJC3, DPY19L1, DRC9, DSC2, DTNA, DUSP1, DUSP5, DVL1, DYRK1A, DYSF, EBP, EDEM3, EDNRB, EEF1E1, EFNA1, EGLN1, EHBP1L1, EIF1AX, EIF2AK3, EIF2B4, EIF2S1, EIF2S2, EIF3B, EIF3I, EIF3J, EIF4E, EIF4EBP1, EIF4G1, EIF5, EIF5B, EIF6, ELK1, ELK4, ELL2, ELOC, ELOVL5, EMC3, EMC6, EMC8, EMP1, EMP3, ENO1, ENPP4, ENTPD6, ENTR1, ENY2, EOLA1, EPHA2, ETF1, ETNK2, ETNPPL, ETS2, EXOSC4, EZR, F13A1, FADS3, FAM20B, FAM216A, FAM32A, FAM47E-STBD1, FARSA, FASN, FCER1G, FCGR3B, FCN3, FEM1B, FERMT2, FGF22, FGF7, FGR, FHL1, FKBP4, FKBP5, FLAD1, FLII, FLNC, FLOT1, FNDC3A, FOSL1, FOSL2, FOXK2, FOXO3B, FPR1, FRMD4A, FTL, FTSJ1, FUS, G6PD, GABPB1, GADD45B, GALNT1, GALNT15, GAREM1, GAS7, GBE1, GCAT, GCLM, GFOD1, GFPT1, GFPT2, GGT5, GIT2, GLRX2, GLRX3, GLS, GLUL, GNB1, GNG12, GNL2, GNMT, GOLPH3, GOLT1B, GOSR2, GPHRA, GPR4, GPS2, GPSM2, GPX1, GPX3, GRAMD2B, GRB10, GRB14, GRPEL1, GSPT1, GTF2E2, GTF2F1, GTF2H1, GTF2IRD1, GTF3C2, GTPBP2, GTPBP4, GYG1, H1-0, H2AC19, H2AX, H2AZ1, H2BC12L, H2BC5, HAMP, HAS2, HCLS1, HEATR1, HGS, HIPK2, HIPK3, HK2, HMGCS2, HMOX2, HNRNPA1, HNRNPAB, HNRNPDL, HNRNPF, HNRNPH1, HNRNPR, HOMER3, HOPX, HPCAL1, HSP90AA1, HSP90AB1, HSP90B1, HSPA13, HSPA14, HSPA1L, HSPA4, HSPA5, HSPA6, HSPA9, HSPB1, HSPB2, HSPD1, HSPE1, HSPH1, HTATIP2, HYAL2, HYOU1, IARS1, ICAM2, IDH2, IFI16, IFI30, IFITM2, IFITM3, IFNGR1, IFRD1, IFRD2, IGF2R, IL13RA1, IL15RA, IL17RA, IL1R1, IL1R2, IL1RAP, IL24, IL33R, IL6, IL6R, IL6ST, ILF2, ILF3, ILRUN, IMP4, IMPA2, INHBB, INSYN1, INTS12, INTS15, IPO4, IPO5, IPO7, IRAK1, IRS2, ISG20, ITGA5, ITGB1, ITPKC, ITPR3, ITPRID2, JAK1, JMJD6, JOSD1, JPT1, JTB, KCND3, KCNK1, KCTD12, KIAA0040, KIDINS220, KIF1B, KLF10, KLF4, KLF5, KLF6, KLF9, KLHL21, KLHL3, KLHL41, KPNA1, KPNA2, KRT18, KRT8, LAD1, LAPTM5, LARP6, LCN6, LDHA, LDLR, LIMS4, LMCD1, LPCAT3, LPIN1, LPP, LRRC59, LRRC8B, LRRFIP2, LSAMP, LSG1, LSM7, LYVE1, M6PR, MACROH2A1, MAFF, MAGOHB, MAGT1, MALT1, MAN1A1, MAP1LC3B, MAP2K1, MAP2K4, MAP3K6, MAP4K5, MAPK1, MAPK14, MAPKAP1, MAPKAPK2, MAPKAPK3, MAPRE1, MARK3, MAST2, MAT2A, MAZ, MBNL1, MBNL2, MCFD2, MCL1, MED8, MEDAG, MERTK, MET, METTL22, MFAP3, MFHAS1, MGAT2, MGST1, MICALL2, MID1IP1, MKNK2, MOG, MPDU1, MPP3, MPRIP, MPZL1, MRC1, MRPL18, MRPL3, MRPL42, MRPS12, MRPS17, MRTO4, MSH6, MSL1, MSN, MT1A, MT1F, MT1G, MT1H, MT1HL1, MT1M, MT1X, MT2A, MTCH1, MTCH2, MTFR1, MTHFD2, MTMR1, MTMR4, MTUS1, MTUS2, MYC, MYDGF, MYH6, MYH9, MYO16, MYOT, NAA15, NAA50, NADK, NALF2, NAMPT, NANS, NASP, NBPF26, NCAM1, NCBP1, NCBP2, NCLN, NCOA3, NDUFAF4, NEDD9, NF2, NFIL3, NFKBIB, NFKBIE, NGLY1, NHP2, NID1, NIPA2, NIPBL, NKX3-1, NMB, NME1, NME1-NME2, NMT1, NOL7, NOLC1, NOP10, NOP16, NOS3, NPAS2, NPC1, NPM1, NPTX2, NQO1, NRAP, NRAS, NRBP1, NRIP1, NSDHL, NSG1, NT5DC2, NUDT4B, NUP188, NUP88, NUS1, NXT1, ODF2, OPN3, ORMDL2, OSBPL11, OSMR, OTUD4, P2RX5, PAFAH1B1, PAICS, PAK1IP1, PALLD, PALM2AKAP2, PAPOLA, PARD3, PARVA, PCDHGA3, PCID2, PCMT1, PCNT, PDAP1, PDCD11, PDCD6IP, PDE4D, PDIA4, PDIA6, PDK4, PDLIM4, PDLIM5, PDPN, PDXK, PEA15, PECAM1, PELI1, PELO, PES1, PGD, PGM3, PHB1, PHLDA2, PHTF2, PI15, PI4K2A, PI4KB, PICALM, PIEZO1, PIGH, PIK3R3, PIM1, PITPNA, PITPNC1, PLA2G2A, PLAUR, PLEKHO1, PLIN2, PLIN3, PLP2, PLTP, PLXNA1, PLXNA2, PLXNB1, PMFBP1, PMM2, PNO1, PNP, POGLUT1, POLD2, POLE3, POLR2D, POM121C, POP7, POR, PPA1, PPARG, PPFIA1, PPIA, PPL, PPM1G, PPP1CA, PPP1R14B, PPP2CB, PPP3CC, PPRC1, PQBP1, PRDM2, PRDX1, PRDX6, PRKCH, PRORP, PRP4K, PRPF4, PSAT1, PSMA3, PSMD11, PSMD12, PSMD8, PSME3, PSME4, PTBP1, PTEN, PTGER3, PTP4A2, PTP4A3, PTPN1, PTPN12, PTPRE, PTPRG, PTRH2, PTS, PTX3, PUS1, PVR, PWP1, PWP2, PXDC1, QSOX1, R3HDM4, RAB15, RAB1A, RAB22A, RAB27A, RAB3GAP1, RAB5A, RAB5C, RAB9A, RABAC1, RABEP1, RAD51C, RALY, RAMP1, RAN, RANGAP1, RARRES1, RASSF4, RBL2, RBM8A, RCAN1, RELA, RERE, RETSAT, REV1, RHOC, RHOD, RIOK3, RIPK1, RIPK2, RMC1, RNASE2, RNF126, RNF13, RNF19A, RNF41, RPL14, RPL15, RPL17, RPL18, RPL35, RPL6, RPLP0, RPN2, RPS16, RPS19, RPS3, RPS5, RPS6, RPS6KA2, RPS7, RRAS2, RRP12, RRS1, RSRC2, RTN4, RUBCN, RXYLT1, S100A11, S100A12, S100A8, S100A9, SAA2, SACK1B, SAMHD1, SAP30, SAP30BP, SAR1A, SAT1, SBF1, SBNO2, SCARB2, SCD, SDF2L1, SEC14L1, SEC23A, SEC23B, SEC23IP, SEC61A1, SEC61B, SEC61G, SEH1L, SEL1L, SELENBP1, SELENOT, SEMA4B, SERBP1, SERP1, SERPINA3, SERPINB1, SERPINB8, SERPINE1, SETX, SGK1, SGPP2, SH3BGR, SH3GLB1, SHC1, SHISA3, SHMT2, SHQ1, SIAH2, SIK1, SLA, SLC11A1, SLC12A4, SLC19A2, SLC1A1, SLC1A3, SLC1A5, SLC20A2, SLC22A5, SLC25A14, SLC29A2, SLC2A1, SLC2A14, SLC2A3, SLC38A1, SLC38A2, SLC39A14, SLC4A7, SLC52A2, SLC7A1, SLC7A2, SLC7A6, SLC7A8, SLCO2A1, SLCO3A1, SLCO4A1, SMAD5, SMARCA4, SMN2, SNN, SNRPA1, SNRPB, SNRPD1, SNRPG, SNX1, SNX4, SOCS3, SORT1, SOS1, SOS2, SPAG9, SPCS2, SPCS3, SPHK1, SPINK1, SPP1, SPTLC1, SPTLC2, SPTSSA, SRF, SRGN, SRM, SRP19, SRP72, SRPK2, SRPRA, SRPRB, SRPX, SRPX2, SRSF1, SRSF10, SRSF3, SRSF7, SS18L2, SSBP2, SSR1, SSR3, SSRP1, ST6GALNAC3, STAT3, STC1, STEAP3, STIP1, STK17A, STRAP, STX12, STX3, STX4, STXBP2, SUMO3, SUN2, SYNCRIP, SYPL1, SZRD1, TANK, TASOR2, TDG, TEAD4, TENT5B, TES, TESK1, TEX30, TFE3, TFPI, TFPI2, TGFB2, TGFBR2, TGFBR3, TGIF1, TGIF2-RAB5IF, TGM2, THBD, THBS1, THEMIS2, THOC5, TICAM1, TIMM17A, TIMM23B, TIMM44, TIMP1, TIMP3, TIMP4, TINAGL1, TKT, TLDC2, TLK2, TLR2, TM4SF1, TM9SF1, TMBIM6, TMCO1, TMED5, TMEM135, TMEM165, TMEM208, TMEM43, TMEM70, TMIGD3, TMT1B, TMX1, TNC, TNFAIP6, TNFRSF10B, TNFRSF11B, TNFRSF12A, TNFRSF1A, TNFSF12-TNFSF13, TNIP2, TNS1, TOP1, TP53BP2, TPRKB, TPST2, TRA2B, TRAFD1, TRAM1, TRAPPC3, TRIM27, TRMT1, TSPAN3, TSPYL2, TSR1, TTLL12, TUBA1C, TUBA3D, TUBA3E, TUBA4A, TUBB, TUBB2B, TUBB3, TUBB4B, TUBB6, TUBG1, TWF1, TXLNA, TXN, TXNRD1, U2AF1, UAP1, UBC, UBE2D3, UBE2G2, UBE2J1, UBE2L3, UBE2N, UBE2S, UBE3A, UBE3C, UBFD1, UCHL3, UGCG, UGP2, UPP1, USO1, USP12, USP34, USP7, UTP18, UTP6, UXS1, VAMP5, VARS1, VCL, VCP, VEZF1, VPS13D, VPS26C, VSIG4, VTI1B, WAPL, WARS1, WDR1, WDR46, WDR74, WDR77, WNK3, WTAP, XBP1, XPOT, XRCC4, YARS1, YBX3, YKT6, YWHAZ, ZCCHC2, ZFP36, ZMYND8, ZNF143, ZNF207, ZNF593, ZPR1, ZYX

Column: Table_3.XLSX-Venn_and_genes-Unnamed_5; Table_2.XLSX-DCM_DEGs_padj_0_05_FC_2-Unnamed_9
Genes (40): ADAM11, BLM, C1orf105, CA14, CCL11, CHL1, CPNE4, CYP1A1, DHRS7C, EPHB1, ETNPPL, F13A1, FCER1G, FCGR3A, FCN3, FGF7, G0S2, GABRP, GPD1, HOPX, KCNIP2, LAD1, LSAMP, LYVE1, MARCO, MYH6, NFXL1, NPIPB13, PLA2G2A, SCGB3A2, SERPINA3, SGPP2, SPP1, TMT1B, TOGARAM2, TUBA1C, TUBA3D, TUBA3E, VSIG4, XRCC4

Column: Table_3.XLSX-Venn_and_genes-Unnamed_6; Table_2.XLSX-DCM_DEGs_padj_0_05_FC_2-Unnamed_10
Genes (21): ACSS3, CD163, CRP, CSDC2, GALK1, LBP, LGALS1, LRG1, MRPS25, MYH6, NAMPT, NID2, PEPD, RAP1GDS1, SAA1, SAMHD1, SERPINA3, SERPINH1, SIAE, TPPP, UQCR11

Column: Table_3.XLSX-Venn_and_genes-Unnamed_9
Genes (167): ACTA2, ADAMTSL5, AEBP1, ANTXR1, AOC3, APLP1, APOA1, ARID5A, ASPN, BCL3, BEX1, BGN, BHLHE40, BOC, BRSK1, C11orf96, C12orf75, C16orf89, CA3, CCDC3, CCDC80, CCL14, CCL3, CCL4L2, CCL5, CCL8, CCN1, CCN2, CD3D, CD74, CDC42EP5, CENPA, CFH, CHRDL1, CIMAP1B, CLDN5, COL14A1, COL16A1, COL1A1, COL1A2, COL9A1, COMP, CPXM2, CRABP2, CRISPLD1, CSRP1, CTSK, CX3CL1, CXCL10, CXCL2, CXCL8, CXCL9, DCN, DNAAF3, DNASE1L3, DPT, ECM2, ECRG4, EGR1, EGR2, EGR3, EIF4EBP3, ELN, F2R, FAP, FBLN1, FBLN2, FLNA, FMOD, FOS, FOSB, FRZB, GADD45B, GEM, GSN, HBA1, HBA2, HBB, HLA-B, HLA-DQA1, HSPA2, HTRA1, ID4, IER2, IER3, IGF1, IGLL5, IL32, IRX6, ISG20, ISLR, ITGA8, ITGBL1, ITIH4, JUN, JUNB, KIAA1755, LMOD1, LSP1, LTBP2, LTBP3, LTBP4, LUM, MAFK, MAP3K7CL, MATN2, MCAM, MDK, MFAP4, MGP, MKRN2OS, MMP19, MMP2, MRC2, MT2A, MXRA5, MXRA8, MYH11, NPPA, NPPB, NR4A1, OGN, OMD, PENK, PHLDA1, PI16, PLEKHG2, PLVAP, PODN, POSTN, PPDPF, PTN, RAMP2, RARRES2, RGS11, RGS4, SCUBE2, SDSL, SERPINE2, SFRP4, SIK1, SLC6A6, SMOC2, SMOX, SNAP47, SOCS3, SOD3, SPARC, SSC5D, STAT4, STC1, SULF1, SYTL2, TFF3, THBS2, THBS4, THY1, TIMP2, TNFAIP2, TNFRSF4, TNNI1, TNNT1, TPM3, UCHL1, WNT9A, ZFP36, ZSCAN18

Column: Table_3.XLSX-Venn_and_genes-Unnamed_10
Genes (82): A1BG, A2M, ACTN1, ACTN4, AEBP1, AHSG, AMBP, ANG, ANKRD1, ANXA4, APOA1, APOA2, APOA4, APOB, APOC1, APOC2, APOC3, APOE, APOH, BGN, C1QB, C3, C4B, CA1, CA2, CA3, CFH, CISD2, CLEC3B, CLU, COL14A1, COL18A1, CRK, DDAH1, DES, EFEMP1, EHD3, F12, GATM, HBA2, HBB, HBD, HNRNPC, HNRNPH3, HPX, HRG, HSPA2, HSPB6, IFIT3, IGK, ITIH1, ITIH2, KNG1, LMNA, LTBP2, LUM, MFAP4, MFGE8, NES, OXCT2, RBP4, SAA4, SERPINA4, SERPINA6, SERPIND1, SERPINF1, SH3GLB2, SLC4A1, SOD3, SVIL, SYNM, SYNPO2L, TECR, TF, TGFBI, THBS4, TSPAN14, TTR, UCHL1, UQCR11, VCAN, VIM

Column: Table_3.XLSX-Venn_and_genes-Unnamed_13; Table_2.XLSX-ICM_DEGs_padj_0_05_FC_2-Unnamed_10
Genes (20): BLM, C1orf105, CA14, DHRS7C, ETNPPL, FCGBP, FCN3, HMGCS2, HOPX, KCNIP2, LAD1, LSAMP, MYH6, MYOT, NFXL1, PLA2G2A, RNASE2, SERPINA3, TMT1B, TUBA3D

Column: Table_3.XLSX-Venn_and_genes-Unnamed_14; Table_2.XLSX-ICM_DEGs_padj_0_05_FC_2-Unnamed_11
Genes (49): ABCB7, ACSF2, ACSS3, ANXA3, AP2A1, APOBEC2, BCAM, CD163, COPB1, COPG1, COX17, COX8A, DHX9, EIF4G1, EML1, FKBP5, FUNDC2, FXYD1, GALK1, GPT, IGF2R, IPO7, KPNA3, LCLAT1, LGALS1, LYRM7, MRPS35, MT-ND5, MYH11, MYH7, MYL9, NCEH1, PDK4, PERM1, PPP1R13L, PTER, PVR, RPL7, SAA1, SETDB1, SH3RF2, SLC16A1, SLC27A6, SMTN, SND1, SRPRB, STAT3, TGM2, VAMP3

Column: Table_2.XLSX-DCM_DEGs_padj_0_05_FC_2-UPREGULATED_GENES
Caption: The full lists of DEMs mentioned (sorted by p-adj) are listed in **Supplementary Table 2**  The lists of DEMs (padj < 0.05, | FC| > 2) in DCM and ICM, respectively, sorted by padj  Click here for additional data file
Genes (66): ARB2A, ARHGAP1, ASMTL, ATP13A3, BACH2, BAMBI, BMERB1, CAMSAP2, CBFB, CCN2, CFH, CLK1, DELE1, DLG5, DUSP6, EEF1A1, ELP1, ETV5, EXT1, FAM216A, FRZB, GPRASP1, HMGB2, HMGN2, HNRNPH3, HPRT1, HSP90AB1, ID4, IGFBP3, KDM3A, KIDINS220, KLHL3, KMT5B, LAMB1, LTBP1, MICAL2, MYH10, NAV2, NCKIPSD, NPPA, NPPB, ODC1, PCDH9, PHLDA1, PIK3CA, PPDPF, RNF38, ROR1, SEC31A, SGCE, SLC30A1, SLF2, SLK, SMAD6, SMAD7, SNCA, SPOCK1, SPRED2, SSPN, TMEM231, TPM1, TRMT5, USP11, XPO1, YEATS2, ZSCAN18

Column: Table_2.XLSX-DCM_DEGs_padj_0_05_FC_2-Unnamed_2
Genes (1329): A2M, ABCA8, ABCB4, ABHD10, ABHD11, ABHD14A, ABHD14A-ACY1, ACAT1, ACE, ACOX2, ACP6, ACSF2, ACSL3, ACSM3, ACTMAP, ACTN2, ADA2, ADAM23, ADAMTSL3, ADAR, ADCY1, ADD3, ADGRA2, ADH5, AEBP1, AFG3L2, AGK, AGO1, AGPAT1, AGRN, AGT, AK1, AKAP1, AKAP11, AKAP6, AKR7A2, AKR7A3, ALAS1, ALDH1A1, ALDH2, ALDH5A1, ALDH6A1, ALDH7A1, ALDH9A1, ALDOA, ALDOC, ALG13, AMPH, AMT, AMZ2, ANAPC13, ANK1, ANK2, ANKHD1-EIF4EBP3, ANKMY2, ANKRD34C, ANKRD46, ANKS1A, ANO1, ANOS1, ANP32A, ANP32B, ANP32E, ANXA4, AP2B1, AP3M2, APLNR, APLP1, APLP2, APOA1, APP, APPL1, ARGLU1, ARHGAP1, ARHGAP17, ARHGDIB, ARHGEF15, ARHGEF3, ARHGEF6, ARHGEF9, ARIH2, ARL1, ARL6IP5, ARMCX1, ARMCX2, ARMCX6, ARMH3, ARPC4-TTLL3, ARPIN-AP3S2, ASAH1, ASAP2, ASH2L, ASMTL, ASPH, ASPN, ASXL2, ATAT1, ATG14, ATP5F1A, ATP5F1B, ATP5IF1, ATP5MC3, ATP5ME, ATP5MG, ATP5PB, ATP5PD, ATP5PO, ATP6V0E2, ATP6V1D, ATP8A1, ATRAID, ATRX, ATXN1, ATXN10, AUH, B4GAT1, BABAM2, BACH2, BAZ2B, BBLN, BBS1, BBS10, BCAM, BCAS3, BCHE, BCKDHA, BCL11B, BCL7A, BDH2, BEX1, BEX3, BGN, BHLHE41, BICC1, BMP6, BNIP3, BRCC3, BRD3, BRF2, BRS3, BTBD1, BTN3A1, BTN3A2, BTN3A3, BZW2, C11orf21, C11orf71, C14orf132, C1GALT1, C1orf54, C2orf68, C3orf18, C5orf15, C6, CACNA2D2, CALD1, CALM3, CAMK2B, CAMK2G, CAMK2N1, CAMKK2, CAMTA1, CAND2, CARD10, CASD1, CASQ2, CAT, CAVIN1, CBFA2T3, CBR4, CBX5, CBX7, CBY1, CCDC28A, CCDC85B, CCDC90B, CCL5, CCNA2, CCND1, CCND2, CCNG2, CCNI, CCS, CD34, CD74, CD8A, CDC14B, CDC16, CDC50B, CDH2, CDH6, CDIPT, CDK1, CDK14, CDK18, CDK5RAP3, CDKN1B, CDKN1C, CDS2, CEP290, CEP57, CEP68, CEP83, CETN2, CETN3, CFAP20, CFH, CFHR1, CHCHD7, CHMP5, CHN1, CHST10, CIAO1, CILP, CIRBP, CKAP5, CLASP1, CLASP2, CLGN, CLIC5, CLK2, CLNS1A, CLSTN1, CLSTN2, CMTR1, CNGB3, CNMD, CNNM4, CNOT1, CNOT4, CNTRL, COA3, COL14A1, COL15A1, COL16A1, COL18A1, COL1A1, COL1A2, COL21A1, COL3A1, COL4A5, COL4A6, COL5A1, COL5A2, COL6A1, COLEC11, COLEC12, COLGALT2, COLQ, COMMD3, COMMD8, COMMD9, COMP, COPG1, COPS4, COPS7A, COPZ2, COQ2, CORIN, CORT, COX10, COX11, COX15, COX4I1, COX5B, COX7A2, COX7A2L, COXFA4, COXFA4L2, CPA3, CPE, CPEB3, CPLANE1, CPNE3, CPQ, CPT2, CREBL2, CRTC3, CRY2, CRYBG3, CRYM, CS, CSAD, CSF1R, CTDSPL, CTF1, CTSA, CTSF, CTSH, CTSK, CTSO, CUEDC2, CUL5, CUTA, CUX1, CX3CL1, CX3CR1, CXCL12, CXCL14, CYFIP2, CYP2J2, CYP46A1, DBP, DCAF8, DCHS1, DCN, DCTN3, DCTN6, DCUN1D2, DDAH2, DDHD2, DDI2, DDO, DDX1, DDX17, DDX28, DDX60, DELE1, DENND10, DENND1B, DENND2A, DENND2B, DENND6B, DET1, DGLUCY, DHRS1, DHRS11, DHRS3, DHX40, DIO2, DLD, DMTN, DNAJC24, DNASE1L3, DNM1, DOCK1, DOP1A, DPEP2, DPT, DPYSL2, DPYSL3, DSC1, DSG2, DSTYK, DTNA, DTX4, DUT, DYNC1H1, DYNC1I2, DYNC2LI1, DYRK1B, DZIP1, DZIP3, EAPP, ECHDC2, ECHS1, ECI2, ECM2, EDNRA, EEF1A1, EEF1AKMT3, EEIG1, EFCC1, EFEMP1, EFEMP2, EFHC1, EHD3, EHHADH, EIF1AY, EIF2AK2, EIF2D, EIF3F, EIF3K, EIF3L, ELP1, ELP3, EMC2, ENO2, ENPP2, ENTREP1, EP400, EPB41L1, EPB41L2, EPHA3, EPHX2, EPM2AIP1, ERG28, ERI2, ERLIN2, ERP29, ESD, ESR1, ETFB, EVC, EVL, EXOC7, EXOSC7, EXT1, EZH1, F2R, F3, F8A3, FADS2, FAM110B, FAM111A, FAM114A1, FAM117A, FAM13A, FAM149A, FAM162A, FAM8A1, FAP, FASLG, FASTKD1, FAXDC2, FBLN1, FBLN2, FBLN5, FBN1, FBXO38, FBXO9, FBXW4, FCER1A, FCGRT, FCN2, FDFT1, FECH, FGF1, FGF12, FGF14, FGGY, FH, FHIT, FHOD3, FKBP9, FKTN, FMOD, FNBP1L, FPGT-TNNI3K, FRMD4B, FRZB, FSCN1, FSTL1, FTO, FUBP3, FUCA1, FXYD1, FXYD6, FYCO1, FYN, FZD1, FZD7, GAB2, GABARAPL2, GALNT11, GALT, GAPDH, GARRE1, GAS1, GAS6, GATA4, GATA6, GATD3, GATM, GCOM1, GFAP, GHITM, GHR, GIMAP6, GJA1, GLOD4, GLRX, GLT8D1, GLT8D2, GLYR1, GM2A, GNA14, GNAS, GNB5, GNPDA1, GOLGA1, GOLGA3, GOLGA8N, GOLGB1, GOSR1, GOT2, GPAA1, GPRASP1, GRHPR, GRK5, GRM1, GRN, GRSF1, GSAP, GSN, GSPT2, GSTA4, GSTK1, GSTZ1, GTF2E1, GTF2H5, GTPBP1, GUSB, GZMH, H2AC17, H2AC25, H2AC6, HADH, HAPLN1, HBA2, HBB, HBD, HCFC1R1, HDAC9, HDC, HEG1, HELZ, HEMK2, HERC1, HERC5, HERC6, HEXA, HEY1, HIRIP3, HLA-A, HLA-B, HLA-C, HLA-DMB, HLA-DPA1, HLA-DPB1, HLA-E, HLF, HLTF, HMG20A, HMGB2, HMGB3, HMGCL, HMGN2, HMGN3, HOXC10, HPGDS, HRC, HSD17B8, HSDL2, HSPA2, HSPB3, HTATSF1, HTRA1, HUWE1, ICE2, IDH3B, IDS, IFFO1, IFI44, IFI44L, IFIT1, IFIT3, IFIT5, IFITM1, IFT25, IFT27, IGBP1, IGFBP5, IGFBP7, IGK, IGSF3, IL11RA, IL2RB, IL33, IL36A, IMMT, IMPACT, IQGAP2, IQSEC1, IRF2, IRF2BP1, IRF5, ISCU, ISLR, ISYNA1, ITFG1, ITGAX, ITGB5, ITGBL1, ITIH5, ITM2A, ITM2B, ITPR1, IVD, IVNS1ABP, JAG1, JAM2, JAM3, JCAD, KAT7, KAZALD1, KCNA5, KCNAB1, KCNJ2, KCNJ4, KCNMA1, KCNMB2, KCNN3, KCNS3, KDELR3, KDM3B, KDM4A, KHDRBS1, KIAA0232, KIF13B, KIF22, KIT, KLHDC2, KLHL22, KLHL27, KLHL7, KLHL9, KMT2A, KRT20, LAMA4, LAMB2, LAMC1, LAMTOR2, LANCL1, LAPTM4B, LDB2, LDB3, LDHB, LEFTY1, LEPROT, LEPROTL1, LETMD1, LGALS3, LHFPL6, LIMA1, LIMCH1, LIN7B, LIPT1, LMBR1L, LOC728392, LOX, LOXL1, LOXL2, LRPAP1, LRRC1, LRRC17, LRRC2, LRRC20, LRRC37A2, LRRC47, LRRC49, LSP1, LTBP1, LTBP2, LTBP3, LTBP4, LUC7L3, LUM, LYRM9, MACF1, MAGED1, MAGED2, MAN1C1, MAN2B2, MAOB, MAP1A, MAP3K7, MAP4, MAPK8IP3, MARCKS, MASP1, MAT2B, MB, MCCC1, MCM2, MCM4, MCM6, MDFIC, MDH1, MDH2, ME3, MECP2, MED12, MED14, MEF2A, MEF2C, MEOX1, MEOX2, MEX3D, MFAP4, MFAP5, MGAT5, MGLL, MGST2, MGST3, MICOS10-NBL1, MICU1, MID1, MID2, MINK1, MKRN1, MKRN2, MLF1, MLH3, MLLT3, MME, MMP15, MMP2, MN1, MNS1, MOAP1, MOSPD3, MOXD1, MPC1, MPI, MPPE1, MPPED2, MPV17, MRC2, MRM2, MRPL16, MRPL57, MSH2, MSRB2, MTHFSD, MTMR11, MVB12B, MX1, MXRA5, MXRA7, MXRA8, MYBL1, MYH10, MYH11, MYH14, MYO10, MYO18A, MYO1B, MYOC, MYOF, MYOM1, MYOM2, MYOZ1, MYOZ2, NAB1, NACA, NAP1L3, NAP1L4, NARS1, NBAS, NBEA, NBL1, NBN, NBPF1, NBPF20, NCAM2, NCDN, NCOA2, NCOA4, NCSTN, NDFIP1, NDN, NDRG3, NDUFA1, NDUFA10, NDUFA3, NDUFA8, NDUFA9, NDUFB5, NDUFS1, NEBL, NECAB3, NEK1, NEK9, NENF, NFASC, NFATC1, NFE2L1, NFIB, NFYC, NIBAN1, NID2, NIPSNAP2, NISCH, NIT2, NLRP1, NLRX1, NME3, NME4, NME6, NOTCH2, NOTCH3, NPC2, NPPA, NPR2, NPR3, NPRL2, NR0B2, NR3C1, NR3C2, NRDC, NREP, NRN1, NRP1, NSFL1C, NSL1, NT5E, NTHL1, NUCB1, NUDT3, NUP37, NYNRIN, OAZ2, OBSL1, OGA, OGDHL, OGFOD3, OGG1, OGN, OLFML1, OLFML2A, OLFML3, OMD, OPA1, ORAI3, ORC3, OS9, OSBP, OSBPL2, OVCA2, OXCT1, P2RX5, P2RY13, P4HTM, PACS2, PACSIN3, PAIP2B, PALMD, PAM, PAMR1, PARP12, PATZ1, PBLD, PBX1, PBX2, PBXIP1, PCCB, PCDH7, PCDHGA1, PCGF2, PCMTD2, PCOLCE, PCOLCE2, PCSK5, PCYOX1L, PDE1A, PDE1C, PDGFC, PDGFD, PDHB, PDK2, PDLIM3, PDLIM5, PDZRN3, PEBP1, PEDS1-UBE2V1, PEG3, PENK, PER2, PER3, PEX1, PEX10, PEX12, PEX19, PEX3, PEX7, PFDN1, PFKM, PGAP3, PGAP4, PGBD5, PHF11, PHLDA1, PHYH, PIGB, PIGK, PIGN, PIGO, PIGP, PIGT, PIK3C2B, PIK3IP1, PIN1, PIN4, PIP4K2B, PIP4K2C, PJA1, PKIG, PKM, PLA2G4C, PLA2G5, PLAGL1, PLBD1, PLCB4, PLCE1, PLEKHA5, PLEKHA6, PLN, PLS3, PLSCR4, PLXDC1, PMP2, PMS1, PNISR, PNMA2, PNMA8A, PNPLA4, PNRC2, POGZ, POMT1, POP5, POSTN, PPCS, PPDPF, PPIC, PPP1R12B, PPP1R13L, PPP1R16B, PPP1R26, PPP1R3A, PPP1R3C, PPP2R3A, PPP2R5C, PPP3CB, PPT1, PRCP, PRDX2, PRELP, PRKACA, PRKACB, PRKAR1A, PRKCA, PRMT2, PROM1, PRORP, PRRC2B, PRUNE1, PSAP, PSD3, PSIP1, PSMB10, PSRC1, PTGIS, PTN, PTPA, PTPN20, PTPN9, PTPRA, PTPRM, PTPRN2, PTPRO, PUM2, PYGB, QDPR, QKI, R3HDM2, RAB11B, RAB14, RAB3A, RAB40B, RAB7A, RABGAP1, RABGAP1L, RABL3, RAMP2, RAPGEF2, RASA1, RASGRF1, RASL11B, RBBP7, RBFOX2, RBM10, RBMXL2, RCBTB2, RCHY1, RECK, REEP5, REPIN1, RERGL, RETREG1, RETREG3, REX1BD, RFC1, RGL1, RGN, RGS3, RGS4, RGS5, RGS6, RHOBTB1, RHOQ, RIN2, RMND5A, RNASE4, RNASET2, RNF144A, RNF187, RNF2, RNMT, ROBO1, ROGDI, RPA1, RPAIN, RPL22, RPL3L, RPRD2, RPS10-NUDT3, RPS29, RRAGD, RSAD2, RSRP1, RTF1, RTF2, RTL8C, RTP4, RWDD3, RXRB, RXRG, S100A1, S100PBP, SAMD4A, SAMM50, SAP18, SATB1, SCAMP1, SCAPER, SCCPDH, SCG5, SCNN1B, SCPEP1, SCRN1, SCUBE2, SDC2, SEBOX, SEC31A, SEC62, SELENOP, SELP, SEMA3G, SEMA5A, SERPINE2, SERPINI1, SESN1, SETD3, SF3A2, SFRP1, SFRP4, SGCA, SGCD, SGCE, SGCG, SGSM2, SH3BGRL, SH3GL2, SHFL, SIDT2, SIPA1L3, SIRT3, SIRT5, SKAP1, SKP1, SLC12A7, SLC16A1, SLC16A2, SLC16A4, SLC16A5, SLC22A17, SLC25A11, SLC25A20, SLC27A6, SLC29A1, SLC2A10, SLC2A4RG, SLC30A1, SLC30A9, SLC35A1, SLC35E2B, SLC35F6, SLC46A3, SLC48A1, SLC4A4, SLC67A1, SLC6A1, SLFN12, SLIT3, SMAD7, SMARCA2, SMARCAL1, SMARCC2, SMARCD3, SMIM8, SMTN, SMYD3, SNAPC5, SNCA, SNCAIP, SNUPN, SNURF, SNX1, SNX3, SOBP, SOD3, SORBS1, SORBS2, SOX13, SP100, SP110, SPACA9, SPAG16, SPARC, SPATA20, SPG11, SPIN2B, SPOCK1, SPTAN1, SPTBN1, SRBD1, SRPK3, SRSF5, SSPN, ST8SIA5, STAT1, STAT4, STAT5B, STAU1, STAU2, STK38L, STOML1, STX16, STX7, STXBP1, SUCLA2, SUCLG2, SULF1, SULT1A1, SULT1A2, SULT1A4, SUN1, SUOX, SUPT6H, SUPT7L, SVEP1, SVIL, SYF2, SYNDIG1, SYNGR1, SYNM, SYNPO2L, SYNRG, TAB1, TAPBP, TAPBPL, TARBP1, TAX1BP3, TBC1D2B, TBCB, TBX5, TCEA2, TCEAL4, TCF25, TCF3, TCF4, TCF7L1, TCF7L2, TCFL5, TDRD3, TENM4, TFB1M, TFDP2, TFEB, TGFB3, TGFBI, TGM4, THAP10, THAP12, THBS2, THBS4, THRA, THTPA, THYN1, TJP1, TK2, TKTL1, TLL2, TLN2, TM7SF2, TMC6, TMCC1, TMEM135, TMEM14A, TMEM231, TMEM242, TMEM59, TMEM80, TMEM8B, TMSB4X, TNFSF10, TNIK, TNMD, TNNI3, TNS1, TNS3, TNXB, TOP2B, TPCN1, TPI1, TPP1, TPP2, TPPP3, TPR, TPSAB1, TRAK1, TRAK2, TRAPPC11, TRIL, TRIM2, TRIM22, TRIM33, TRIM45, TRIM6-TRIM34, TRIM68, TRIP11, TRMT1L, TRMT5, TRPC1, TRPS1, TSEN34, TSN, TSPAN32, TSPAN4, TSPAN6, TSPAN7, TSPAN9, TSPOAP1, TSSK2, TTC1, TTC23, TTC28, TTLL1, TUBA1A, TUFM, TXN2, TYRP1, TZMP1, UBA3, UBB, UBE2D1, UBE2I, UBE3B, UBQLN2, UFL1, UFSP2, UNC45A, UQCRB, UQCRC2, UQCRFS1, UQCRQ, UROD, USP22, USP32, USP48, VAMP2, VAMP3, VDAC3, VEGFA, VGLL4, VIPAS39, VPS11, VPS35, VPS35L, VPS41, VPS45, VPS52, VPS8, VSNL1, VWA8, VWF, WASHC5, WDR37, WDR48, WDR6, WDR70, WFS1, WIPF1, WLS, XCL2, XPA, XPC, YEATS2, YLPM1, ZBED1, ZBED8, ZBTB22, ZC3H13, ZC3H4, ZEB1, ZEB2, ZFYVE26, ZMYM4, ZNF106, ZNF132, ZNF14, ZNF16, ZNF197, ZNF277, ZNF292, ZNF302, ZNF337, ZNF415, ZNF423, ZNF516, ZNF544, ZNF559-ZNF177, ZNF580, ZNF623, ZNF629, ZNF688, ZSCAN18, ZSCAN31

Column: Table_2.XLSX-DCM_DEGs_padj_0_05_FC_2-DOWNREGULATED_GENES
Genes (28): APOBEC2, C1orf105, CCDC69, CES2, GCAT, GPX3, H1-0, H2AZ1, H2BC5, IDH2, IGF2R, IMPA2, MAPKAPK3, MID1IP1, MOG, MTUS2, NSG1, PTP4A2, PTP4A3, RARRES1, RETSAT, S100A8, SELENBP1, SRGN, STAT3, STEAP3, TM4SF1, UXS1

Column: Table_2.XLSX-DCM_DEGs_padj_0_05_FC_2-Unnamed_7
Genes (109): ADAMTS4, ADAMTS9, ALOX5, ALOX5AP, ANKRD2, ANPEP, AOX1, AQP3, AQP4, AREG, ATP1B3, BCL6, BLM, C1QB, C1QTNF1, C1orf105, C1orf162, C3, CCL2, CCR1, CD14, CD163, CD53, CEBPB, CEBPD, CHDH, CHI3L1, CHL1, CHRDL2, CNN1, CPM, CSDC2, CTSC, CYP4B1, EDNRB, ETNK2, ETNPPL, F13A1, FCER1G, FCN3, FPR1, GALNT15, GFPT2, GGT5, GNMT, GPR4, GPSM2, HAS2, HMGCS2, IFI30, IL1R2, IL33R, INSYN1, ITGA5, LAPTM5, LCN6, LMCD1, LYVE1, MEDAG, MGST1, MPP3, MRC1, MT1A, MT1M, MT1X, MYH6, MYOT, NALF2, NPTX2, OSMR, PI15, PLA2G2A, PLIN2, PLTP, PNP, PTX3, RARRES1, RNASE2, S100A12, S100A8, S100A9, SACK1B, SEMA4B, SERPINA3, SERPINB8, SERPINE1, SGPP2, SHISA3, SLC11A1, SLC2A1, SLCO2A1, SLCO4A1, SOCS3, SPP1, ST6GALNAC3, TENT5B, THBS1, TIMP1, TIMP4, TLDC2, TLR2, TMIGD3, TMT1B, TUBA1C, TUBA3D, TUBA3E, VSIG4, VTI1B, WNK3
